Paper: PMC3304673
Source: Rummagene, which extracts columns of genes from supplementary tables. Genes are given as human symbols even where the study used another organism, and not in the table's order.

Column: JBB2012-594056.nxml--Gene_pathway
Caption: and relative changes in expression following EBV exposure are represented in Figures 1–3 and **Table 3**  Genes exhibiting differential expression between risk and nonrisk cells in the canonical pathways identified through ingenuity pathway analysis. Fold up/down column is positive in the case that the gene expression is higher in the risk haplotype cells, and negative in the case that gene expression is higher in the nonrisk cells. PIK3CA: phosphoinositide-3-kinase, catalytic, alpha; RAC1: Ras-related C3 botulinum toxin substrate 1. *The IFNB1 gene is found in both the interferon and Toll-like receptor pathwaysAvg. nonriskInterferonSTAT1OAS1MX1IFNAR2IFITM1Toll-like receptorFOSMYD88TNFAIP3TLR1LY96 (MD-2)CD14B-Cell receptorCD79ARAC1MAPK9AKT1NFKB2PIK3CANFAT5GSK3B
Genes (18): NFKB2, CD14, TLR1, STAT1, IFITM1, FOS, MAPK9, CD79A, MYD88, PIK3CA, OAS1, MX1, IFNAR2, NFAT5, TNFAIP3, AKT1, GSK3B, RAC1
